Paper: PMC9884696
Source: Rummagene, which extracts columns of genes from supplementary tables. Genes are given as human symbols even where the study used another organism, and not in the table's order.

Column: Table_1.xlsx-Supplementary_Table_1-Supplementary_Table_1_The_detailed_information_of_all_the_risk_genes_in_PPI_network
Caption: detailed information of all the risk genes in the PPI network is displayed in **Supplementary Table S1**  Click here for additional data file
Genes (407): ABCA1, ABCB1, ABCB11, ACE, ACE2, ACTB, ADD1, ADIPOQ, ADM, ADRB2, AGER, AGT, AGTR1, AGTR2, AHI1, AHSG, AKT1, AKT2, ALB, AMBP, ANGPT2, AOC3, APOA1, APOA2, APOA4, APOA5, APOB, APOC3, APOE, APP, AR, ATF6, ATM, AVP, AVPR2, B2M, BBS1, BCHE, BCL2, BDKRB2, BDNF, BGLAP, BLM, BMP4, BMP6, BRAF, C3, C4A, CASP1, CASP3, CASP8, CASR, CAT, CAV1, CC2D2A, CCL11, CCL2, CCL3, CCL5, CCN2, CCND1, CCR2, CCR5, CD28, CD38, CD4, CD40, CD40LG, CD79A, CD80, CD86, CD8A, CDKN2A, CEP290, CETP, CFB, CFH, CFHR1, CFHR2, CFTR, CLU, CNR1, CNTF, COL4A1, COL4A2, CP, CREB1, CRH, CRP, CST3, CTLA4, CTNNB1, CTSB, CXCL10, CXCL12, CXCL8, CYCS, CYP19A1, CYP1A2, CYP21A2, CYP27B1, CYP2C19, CYP2C8, CYP2C9, CYP3A4, DDC, DPP4, DRD2, EDN1, EDNRA, EGF, ELN, ENPP1, EP300, EPO, ESR1, ESR2, F2, F3, F5, F8, F9, FAS, FASLG, FBN1, FCGR2A, FGA, FGF10, FGF2, FGF23, FGF8, FLT1, FN1, FOS, FOXP3, G6PC1, G6PD, GAD1, GAD2, GAL, GAPDH, GATA3, GC, GCG, GCK, GDNF, GFAP, GGT1, GH1, GHR, GHRL, GLI3, GNAS, GSR, GZMB, HAVCR1, HBB, HFE, HGF, HIF1A, HLA-A, HLA-B, HLA-DPB1, HLA-DQA1, HLA-DQB1, HLA-DRB1, HMGB1, HMGCR, HMOX1, HNF1A, HNF4A, HP, HPRT1, HRAS, HSD11B2, HSP90AA1, HSPA1A, HSPA4, HSPA5, HSPD1, HSPG2, ICAM1, ICOSLG, IFIH1, IFNA1, IFNG, IFT140, IFT172, IFT80, IGF1, IGF1R, IGF2, IGF2R, IGFBP1, IGFBP3, IKBKB, IL10, IL13, IL15, IL17A, IL18, IL18R1, IL1A, IL1B, IL1R1, IL1RN, IL2, IL2RA, IL4, IL5, IL6, IL6R, IL7R, INS, INSR, IRS1, IRS2, ITGAM, JAK2, JUN, KDR, KIF7, KRAS, LCAT, LCN2, LEP, LEPR, LIPC, LMNA, LPA, LPL, LRP2, LRP5, LTA, MAPK1, MAPK12, MAPK14, MAPK3, MAPK8, MAPT, MBL2, MC4R, MEFV, MEN1, MET, MFN2, MKS1, MLXIPL, MME, MMP1, MMP2, MMP9, MPO, MT-ATP6, MT-CO1, MT-CO2, MT-CO3, MT-ND1, MT-ND4, MT-ND5, MT-ND6, MTOR, MTTP, MUC1, MYH9, NAMPT, NF1, NFE2L2, NFKBIA, NGF, NLRP1, NLRP3, NOD2, NOS2, NOS3, NPHP1, NPHP4, NPHS1, NPY, NR1H2, NR1H4, NR3C1, NR3C2, ORM1, PARP1, PAX6, PDCD1, PDGFB, PDX1, PECAM1, PF4, PGF, PIK3C2A, PIK3CA, PIK3CG, PIK3R1, PKD2, PKHD1, PLAT, PLG, PNPLA6, PODXL, POLG, POMC, PON1, PPARA, PPARG, PPARGC1A, PRKAR1A, PRKCD, PRL, PRTN3, PSMB8, PSMB9, PSTPIP1, PTEN, PTGS1, PTGS2, PTH, PTPN1, PTPN2, PTPN22, PTPRC, PTX3, RAC1, RBP4, REN, RET, RETN, RPGRIP1L, SAA1, SAMHD1, SCT, SEC61A1, SELE, SELL, SELP, SERPINC1, SERPINE1, SHBG, SHH, SIRT1, SLC2A1, SLC2A2, SLC5A1, SNCA, SOCS1, SOCS3, SOD1, SOD2, SPP1, SRC, SST, STAT1, STAT3, STAT5B, SURF1, TAP1, TAP2, TCF7L2, TF, TFRC, TG, TGFB1, TGFB2, TGM2, TH, THBD, THBS1, TIMP1, TIMP2, TIMP3, TLR1, TLR2, TLR3, TLR4, TLR5, TLR6, TLR7, TLR9, TMEM216, TMEM231, TMEM67, TNF, TNFRSF10A, TNFRSF11B, TNFRSF1A, TNFRSF25, TNFSF11, TP53, TPO, TRPV4, TSC1, TSC2, TTC21B, TTR, UGT1A1, VCAM1, VDR, VEGFA, VTN, VWF, WDR19, WFS1, WT1, XBP1, XDH

Column: fendo-13-1081747.nxml--Gene_symbol
Caption: ligand 5 (CCL5), and their detailed information in the PPI network is displayed in **Table 1**  Central risk genes for diabetic kidney disease with inflammatory bowel diseaseMMP2HGFFGF2IL18IL13CCL5
Genes (6): CCL5, FGF2, HGF, IL13, IL18, MMP2
